Source: Rummagene, which extracts columns of genes from supplementary tables. Genes are given as human symbols even where the study used another organism, and not in the table's order.

Genes (5): TRIM3, GAPDH, TRIM42, TRIM31, TRIM32
Column: ott-12-11587.nxml--Gene
Caption: was performed as previously reported and the primer sequences for qPCR (as shown in **Table 2**)  List of Primers Used in the StudyTRIM3TRIM31TRIM32TRIM42GAPDH

Paper: PMC6942252
